Paper: PMC10802499
Source: Rummagene, which extracts columns of genes from supplementary tables. Genes are given as human symbols even where the study used another organism, and not in the table's order.

Column: nihpp-2024.01.07.574579v1.nxml-Table_1-Gene_name
Genes (67): TPM3 PRKCSH CORO1A LAP3 TMPO ICAM1 HNRNPU FLG2 S100A4 LMNB1 RPL4 IVL KRT6A HCLS1 PDIA3 COTL1 CALR S100A9 P4HB FBP1 KRT17 RPL6 HMGB2 MYH9 PSME1 HMGB1 ALYREF NUCLEOLIN SSB NAP1L1 RPL13 PDIA6 CANX HNRNPM RPS19 TPM4 SFPQ THRAP3 WARS1 RPL35 RPL8 EEF2 TYMP LCP1 TTR ARHGDIB HSPA5 FTL RPL5 OGN HNRNPC LSP1 HLA-A TNC AP3D1 RRBP1 KRT16 CALM1 HSPE1 ERP29 KRT6C MSN GBP1 ALDOA MZB1 STAT1 RPS16
